Paper: PMC7593917
Gene lists read by software from the paper's tables and supplementary files (Rummagene). Names were converted to human gene symbols, whatever the organism studied; row order is not kept.

Column: ijms-21-07549.nxml--Kinases
Caption: greater detail using radioenzymatic and NanoBRET assays, in parallel with the negative control MU140 (**Table 4**)  Biochemical and cellular activity of MU1210 and negative control MU140. The cellular Ki values were determined by NanoBRET assays in HEK293T cellsBiochemical IC50CLK1CLK2CLK3CLK4DYRK1ADYRK1BDYRK2HIPK1HIPK2HIPK3HIPK4
Genes (13): CLK1 CLK2 CLK3 CLK4 DYRK1A DYRK1B DYRK2 GSK3A HIPK1 HIPK3 IRAK1 TAOK1 TYK2

Column: ijms-21-07549.nxml--Kinase
Genes (11): CLK1 CLK2 CLK3 CLK4 DYRK1A DYRK1B DYRK2 HIPK1 HIPK2 HIPK3 HIPK4
